Paper: PMC9095596
Gene lists read by software from the paper's tables and supplementary files (Rummagene). Names were converted to human gene symbols, whatever the organism studied; row order is not kept.

Column: 41598_2022_11868_MOESM1_ESM.docx-1-EFR3B
Caption: and the effect increased further until at least 72 h (Fig. 1A; Supplementary Fig. **S1**)  Supplementary Information
Genes (47): ANGPTL8, ASAH2, C20orf204, C4BPB, CACNB4, CCN1, CPB2, CPLX2, DGKK, ENPP3, ERAP2, FCGBP, G6PD, GPD1, GPHA2, HEPACAM, HSD3B7, INHBE, KRT23, KYNU, MBL2, MT2A, NAV2, NR1H4, ODAM, ORMDL2, PALMD, PCYT1B, PTCHD4, SERPINA7, SERTAD1, SGK2, SLC2A2, SLC30A10, SLC38A5, SLC5A9, SLC7A11, SRXN1, SSUH2, SULT2A1, TGFB1, TXNIP, UBD, UGT2B10, UGT2B4, VAV3, ZFYVE1

Column: 41598_2022_11868_MOESM1_ESM.docx-3-Gene
Caption: and the effect increased further until at least 72 h (Fig. 1A; Supplementary Fig. **S1**)  Supplementary Information
Genes (13): AREG, EGR1, EREG, FOS, FOSL1, FOXA2, GAPDH, HOXD1, ID2, JUND, MAPK3, TRIM22, VCAN
